Paper: PMC6886578 (part 1 of 3)
Gene lists read by software from the paper's tables and supplementary files (Rummagene). Names were converted to human gene symbols, whatever the organism studied; row order is not kept.

Column: NIHMS1541485-supplement-3.xlsx-SuppTable2-GeneSets-Supplementary_Table_2_Gene_Sets_used_for_RNA-seq_Analysis
Caption: 50, Top RH4 CR TFs (n = 13). All gene sets are available in **Supplementary Table 2**
Genes (159): ADD1, AIFM3, ANKH, ANXA1, APP, ATF3, AVPR1A, BAX, BCAP31, BCL10, BCL2L1, BCL2L10, BCL2L11, BCL2L2, BGN, BID, BIK, BIRC3, BMF, BMP2, BNIP3L, BRCA1, BTG2, BTG3, CASP1, CASP2, CASP3, CASP4, CASP6, CASP7, CASP8, CASP9, CAV1, CCNA1, CCND1, CCND2, CD14, CD2, CD38, CD44, CD69, CDC25B, CDK2, CDKN1A, CDKN1B, CFLAR, CLU, CREBBP, CTH, CTNNB1, CYLD, DAP, DAP3, DCN, DDIT3, DFFA, DIABLO, DNAJA1, DNAJC3, DNM1L, DPYD, EBP, EGR3, EMP1, ENO2, ERBB2, ERBB3, EREG, ETF1, F2, F2R, FAS, FASLG, FDXR, FEZ1, GADD45A, GADD45B, GCH1, GNA15, GPX1, GPX3, GPX4, GSN, GSR, GSTM1, GUCY2D, H1-0, HGF, HMGB2, HMOX1, HSPB1, IER3, IFITM3, IFNB1, IFNGR1, IGF2R, IGFBP6, IL18, IL1A, IL1B, IL6, IRF1, ISG20, JUN, KRT18, LEF1, LGALS3, LMNA, LUM, MADD, MCL1, MGMT, MMP2, NEDD9, NEFH, PAK1, PDCD4, PDGFRB, PEA15, PLAT, PLCB2, PMAIP1, PPP2R5B, PPP3R1, PPT1, PRF1, PSEN1, PSEN2, PTK2, RARA, RELA, RETSAT, RHOB, RHOT2, RNASEL, ROCK1, SAT1, SATB1, SLC20A1, SMAD7, SOD1, SOD2, SPTAN1, SQSTM1, TAP1, TGFB2, TGFBR3, TIMP1, TIMP2, TIMP3, TNF, TNFRSF12A, TNFSF10, TOP2A, TSPO, TXNIP, VDAC2, WEE1, XIAP

Column: NIHMS1541485-supplement-3.xlsx-SuppTable2-GeneSets-Unnamed_1; NIHMS1541485-supplement-5.xlsx-TFGenesets-Achilles_essential_TFs
Caption: 50, Top RH4 CR TFs (n = 13). All gene sets are available in **Supplementary Table 2**
Genes (61): ARGFX, ATF4, CDC5L, CEBPZ, CTCF, E2F6, E4F1, FOXD4, FOXD4L6, GABPA, GTF3A, HINFP, HMGB1, HSF1, MAX, MYBL2, MYC, NFYB, NFYC, NRF1, POU5F1B, RCOR1, SETDB1, SMARCE1, SNAPC4, SRF, SSRP1, STAT5A, TADA2A, TERF1, TERF2, TFAM, TFDP1, THAP1, THAP11, TSC22D2, UBTF, USF2, YBX1, YY1, ZBTB11, ZBTB17, ZBTB35, ZFP69B, ZNF207, ZNF217, ZNF236, ZNF253, ZNF254, ZNF284, ZNF317, ZNF335, ZNF407, ZNF468, ZNF492, ZNF559, ZNF574, ZNF676, ZNF687, ZNF763, ZPR1

Column: NIHMS1541485-supplement-3.xlsx-SuppTable2-GeneSets-Unnamed_2
Caption: 50, Top RH4 CR TFs (n = 13). All gene sets are available in **Supplementary Table 2**
Genes (13): FOXM1, FOXO1, JUN, MYCN, MYOD1, MYOG, PAX3, PITX3, RARA, SIX2, SOX8, SP3, ZNF143

Column: NIHMS1541485-supplement-3.xlsx-SuppTable2-GeneSets-Unnamed_3
Caption: 50, Top RH4 CR TFs (n = 13). All gene sets are available in **Supplementary Table 2**
Genes (216): ACHE, ACTA1, ACTA2, ACTN2, ADAMTS10, ADAMTS14, ADAMTS5, AFAP1L1, AHRR, AKAP6, ANK2, ANKS1A, APOBEC2, APOE, APOL4, AQP1, ARL4C, ARPP21, ASAP3, BCAM, BCAS1, BCL2L11, C1S, C1orf105, CACNA1S, CACNB1, CADM4, CARNS1, CASQ2, CAV3, CAVIN4, CCDC141, CD34, CDK18, CDKN1A, CDKN1C, CEACAM19, CHRD, CHRND, CHRNG, CKB, CKM, CLSTN2, COBL, COL16A1, COL5A3, COX6A2, CRABP2, CRIP1, CSDC2, CTXN1, CYRIA, DBNDD1, DCLK1, DEFB103A, DEFB103B, DERL3, DHRS3, DLL1, DPYSL5, DTNA, EEF1A2, EFHD1, EGLN3, ENO3, F13A1, FABP3, FAM171A2, FBXL22, FBXO32, FHL1, FHOD3, FIBIN, FNDC1, FNDC5, FOLR1, GADD45G, GATM, GMPR, GPC2, GPRC5C, GSG1, GYG2, H2AC6, H2BC21, HDAC9, HES1, HES6, HJV, HMGCS1, HRC, HS6ST2, HSPB2, HSPB3, HSPB8, HTRA3, IGFBP5, IL20RA, IL32, ISYNA1, ITGB1BP2, JAM2, JPH2, KCNE5, KISS1, KLHL40, KLHL41, LAD1, LDB3, LGR4, LMOD2, LMOD3, LRIG1, LRP4, LRRN1, LURAP1L, MAL, MAMDC2, MAP3K7CL, MAPRE3, MEF2C, MFAP4, MGP, MMP1, MMP11, MYBPH, MYH1, MYH13, MYH2, MYH3, MYH4, MYH6, MYH7, MYH8, MYL1, MYL11, MYL3, MYL4, MYL6B, MYMK, MYOG, MYOM3, MYOZ2, NEB, NECAB3, NEURL1, NFATC4, NPAS1, NPNT, NTF3, NTN4, OBSCN, OLFM2, OLFML2A, PADI2, PALMD, PDIA2, PDZRN3, PIM1, PKDCC, PLEKHG5, PPP2R3B, PRR5, PTGES3L, RARRES2, RASSF2, RASSF4, RBFOX1, REEP1, RIPOR2, RYR1, SEMA6B, SFRP4, SGCG, SHD, SIPA1L2, SLC7A7, SMPX, SMYD1, SORBS2, SRL, SRPK3, SSPN, STAC3, STMN2, SYNPO2L, TAMALIN, TCAP, TGFB3, TM7SF2, TMEM119, TMEM132A, TMEM182, TMOD1, TNFAIP2, TNFAIP6, TNFRSF25, TNNC1, TNNC2, TNNI1, TNNT1, TNNT2, TNNT3, TPD52L1, TRIM54, TSPAN33, TSPAN7, TTN, UCP2, UNC45B, VASH2, VCAM1, VDR, VGLL2, VSTM4, ZNF106

Column: NIHMS1541485-supplement-3.xlsx-SuppTable2-GeneSets-Unnamed_4
Caption: 50, Top RH4 CR TFs (n = 13). All gene sets are available in **Supplementary Table 2**
Genes (96): ADAT2, AEN, AKAP1, ALDH1B1, C1QBP, CCDC86, CLUH, COLGALT1, DCTPP1, DDX21, DHX33, DIMT1, DKC1, DPH2, EBNA1BP2, EBPL, EEF1B2, EIF5A, EIF5AL1, FABP5, FAM216A, FASN, FJX1, GAL, GART, GEMIN5, GNL3, GNL3L, GRPEL1, GSPT1, HK2, IMP4, IMPDH1, LDHA, LDHB, LYAR, MAFK, MAK16, MIF, MYBBP1A, NFE2L3, NHP2, NIFK, NLE1, NME1, NME1-NME2, NME2, NOB1, NOLC1, NOP16, NOP2, NOP56, NRARP, PAICS, PDCD2L, PLD6, PM20D2, PNP, POLR1B, POLR1C, POLR1G, PPA1, PPAT, PPRC1, PSMG4, PWP2, PYCR1, QSOX2, RGS16, RIOX2, RPIA, RPL14, RRS1, RSL1D1, SIK1, SINHCAF, SLC16A1, SLC29A2, SLC35F2, SLCO4A1, SOX12, SRM, TFAP4, TFB2M, TWNK, TXNDC5, UCK2, URB2, UTP25, WDR3, WDR43, YBX3, YDJC, ZIC5, ZNF239, ZNF296

Column: NIHMS1541485-supplement-3.xlsx-SuppTable2-GeneSets-Unnamed_5
Caption: 50, Top RH4 CR TFs (n = 13). All gene sets are available in **Supplementary Table 2**
Genes (50): ATF3, CREB3, DMRT2, E2F1, ETS1, FOSL2, FOXF1, FOXM1, FOXO1, GLI3, JDP2, JUN, LHX2, MAF, MSX2, MYCN, MYOD1, MYOG, NFE2L2, NFIB, NR2F2, NR3C1, PAX3, PITX2, PITX3, PKNOX1, PKNOX2, POU4F1, PPARA, RARA, RELA, RORA, SIX2, SNAI1, SNAI2, SOX8, SOX9, SP3, SREBF1, TBX15, TCF12, TCF7L1, TCF7L2, TFAP4, TGIF1, ZBTB3, ZEB1, ZNF143, ZNF384, ZNF410

Column: NIHMS1541485-supplement-3.xlsx-SuppTable2-GeneSets-Unnamed_6
Caption: 50, Top RH4 CR TFs (n = 13). All gene sets are available in **Supplementary Table 2**
Genes (14): FOSL2, FOXO1, MYCN, MYOD1, MYOG, PAX3, PITX3, PKNOX2, RARA, RELA, SNAI1, SOX8, SREBF1, ZNF410

Column: NIHMS1541485-supplement-3.xlsx-SuppTable2-GeneSets-Unnamed_7
Caption: 50, Top RH4 CR TFs (n = 13). All gene sets are available in **Supplementary Table 2**
Genes (475): AAGAB, ABAT, ABCD3, ACSL3, ACTB, ACTC1, ACTG1, ADAM10, ADAM19, ADAMTS1, AEBP2, AFAP1, AGAP1, AHCY, AKAP10, AKAP9, ALK, ANKS6, ANTXR1, ANXA2, AOPEP, APBB2, APMAP, ARF4, ARHGAP12, ARHGAP28, ARHGEF3, ARL6IP4, ARPC2, ASS1, ATF3, ATF7IP, ATP13A3, ATP5PB, AUTS2, AZIN1, B4GALT5, BBX, BCOR, BLCAP, BNC2, BTAF1, BZW1, CALM1, CALM2, CALR, CALU, CAP1, CAPN2, CAV3, CBLB, CCDC43, CCND2, CD63, CD82, CD9, CDC123, CDC42EP3, CDC5L, CDC6, CDH13, CDK6, CDON, CEBPG, CELF2, CENPB, CENPF, CHD2, CHD7, CHSY1, CKS1B, CLTA, CNIH1, CNOT2, COMT, CORO1C, COX4I1, CPZ, CSDE1, CSE1L, CSRP1, CTNNB1, CTSL, CXXC5, DAG1, DARS1, DCLK1, DDB1, DDOST, DDX1, DDX39A, DHFR, DLL1, DMRT2, DNMT3A, DNTTIP2, DOCK1, DPH3, DSCAM, DUSP4, DYRK2, ECI2, EEF1G, EFHD2, EFNA5, EIF2S2, EIF3I, EIF4EBP1, EIF4H, ELMO1, EML4, EMP2, ENOX1, EPB41L5, EPHA2, ERF, ETS1, ETV5, EVC2, EWSR1, EXT2, EYA1, FAM110B, FAM217B, FAM53B, FARSB, FAU, FBXL7, FGF7, FGFR4, FGGY, FIGNL1, FKBP1A, FN1, FOSL2, FOXF1, FOXM1, FOXN3, FOXO1, FTL, FUBP1, GAS1, GBX2, GGCT, GINS2, GLRX5, GNA13, GNAS, GNG12, GPC1, GPR107, GRN, GSKIP, GTF3C1, GTSE1, HDHD5, HES6, HEYL, HIF1A, HIF1AN, HINFP, HMGB1, HMGCR, HNRNPA1, HNRNPK, HS3ST3B1, HSF1, HSP90AB1, HSPG2, ID3, IER5, IFNGR2, IGF2, IGFBP2, IGFBP5, INTS6, IRF2BP2, IRF2BPL, IRS1, ITGA7, ITGB5, ITPKB, JARID2, JPH2, JUN, KATNIP, KCMF1, KIAA1217, KLF10, KLHL29, KRT80, LAMB3, LAPTM5, LARS2, LEMD3, LGALS3BP, LIN7C, LLPH, LMBRD1, LMCD1, LMO4, LRPAP1, MAF, MAGEF1, MB21D2, MCAM, MCFD2, MCM3, MDH2, MDM4, MED27, MED9, MEOX1, MESD, MEST, MET, MEX3B, MFAP4, MICAL3, MICU2, MKLN1, MN1, MNAT1, MRPL33, MSI2, MTA3, MTREX, MXRA7, MYCN, MYL12A, MYO18B, MYOD1, MYOG, MYT1L, NAA20, NAV2, NCAM1, NCOA1, NCOA3, NDUFA13, NDUFS5, NES, NFE2L2, NFIB, NGFR, NOG, NOLC1, NOP56, NPC2, NPM3, NR3C1, NRP2, NUFIP2, NXT1, ODC1, OLFML2A, OLFML2B, PABIR2, PARK7, PARN, PAX3, PBX1, PCBD1, PCCB, PDGFA, PDLIM3, PDS5B, PDZRN3, PEA15, PEG3, PEX14, PFDN4, PFN2, PGF, PHC2, PHLDB2, PIEZO2, PITX2, PITX3, PKNOX2, PLD3, PLXNA2, PMEPA1, PMP22, PNO1, POFUT3, POLE3, POMP, POMT2, PON2, POPDC1, POR, POU4F1, PPIA, PPP6R3, PRDX3, PREX1, PRKCA, PRKRIP1, PROX1, PRUNE2, PSD3, PSMA4, PSMB7, PSMD6, PTGFRN, PTP4A2, PTPN12, PTPRU, PTTG1IP, PXDN, QKI, R3HDM2, RAB11A, RAB5IF, RAE1, RAN, RAPGEF1, RAPH1, RARA, RASSF4, RBBP8, RBFOX1, RBFOX2, RELA, REPIN1, REV3L, RGPD5, RGS16, RHEB, RHOB, RNF6, ROBO1, RORA, RPL11, RPL22, RPL26, RPL27A, RPL3, RPLP0, RPS16, RPS3, RTF2, RUNX2, SASH1, SC5D, SCAF8, SCMH1, SCO1, SEC22B, SEC61A1, SEL1L3, SEPTIN11, SEPTIN9, SETBP1, SETD3, SF3A3, SF3B3, SH3BGR, SIKE1, SIX1, SIX2, SLC25A51, SLC2A9, SMARCB1, SMARCD3, SMC3, SMC6, SNAI1, SNAI2, SNRPA1, SNRPG, SNX19, SNX9, SORCS1, SOX8, SOX9, SP3, SPARC, SPATA13, SPATA6, SPEN, SPIN1, SPSB4, SPTSSA, SRBD1, SREBF1, SRP14, SRP9, SRSF1, SSR2, ST13, ST3GAL4, STARD3NL, STC2, STMN1, SUDS3, SULF2, SYNDIG1, TAF7, TBC1D16, TBCA, TBL1XR1, TBX15, TCF12, TCF7L1, TDP1, TFAP4, TFIP11, TGIF1, TGOLN2, THADA, TLN2, TMBIM4, TMBIM6, TMEM131L, TMEM222, TNC, TNFAIP3, TNFRSF10B, TNFRSF12A, TNPO1, TNS3, TOMM5, TOMM6, TOMM7, TOP2A, TP53I3, TPX2, TRIM44, TRIO, TRUB1, TSHZ3, TSPAN9, TTC1, TTYH3, TUBA4A, UBC, UBE2C, UBE2J1, UBE2V1, UGCG, UQCR10, USP1, USP39, UST, VASH2, VDAC3, VGLL3, VGLL4, VPS4A, WARS1, WBP1L, WDR45B, WNK1, WSCD1, XRN1, YBX1, YEATS2, YY1, ZDHHC13, ZDHHC18, ZDHHC6, ZEB1, ZEB2, ZFP36L1, ZMIZ1, ZNF143, ZNF217, ZNF384, ZNF410, ZNF521, ZNF536, ZNF618, ZNF644

Column: NIHMS1541485-supplement-3.xlsx-SuppTable2-GeneSets-Unnamed_8
Caption: 50, Top RH4 CR TFs (n = 13). All gene sets are available in **Supplementary Table 2**
Genes (553): ABAT, ABCC1, ACOT7, ACSBG1, ACSS1, ACTC1, ADAMTS1, ADAMTS14, ADAMTS15, ADAMTS5, ADCY9, ADGB, ADGRB2, ADRA2C, AEBP2, AFAP1, AFAP1L2, AGAP1, AHDC1, AHNAK, AHRR, AK5, ALDH1A2, ALDH1A3, ALDH1B1, ALDH4A1, ALK, ALOX5AP, ANKRD18A, ANKS6, ANKUB1, ANTXR1, ANXA2, AOPEP, APBB2, ARHGAP12, ARHGAP25, ARHGAP28, ARHGAP29, ARHGEF2, ARHGEF3, ARID1A, ARRB1, ARVCF, ASPRV1, ASS1, ATF3, ATF7IP, ATIC, ATOH8, ATP8B4, AUTS2, AXIN2, B3GALT5, BCAN, BCAR3, BCL11A, BCL2L11, BCOR, BDKRB1, BEGAIN, BHLHE40, BMF, BMP7, BNIP3L, BOC, BTRC, BUB1, C1QTNF2, CA11, CABLES1, CAPN2, CASP9, CASQ2, CASS4, CASZ1, CAV3, CBX7, CCDC171, CCDC3, CCDC34, CCND2, CCND3, CCNG2, CD28, CD82, CD9, CDC25B, CDC42EP2, CDC42EP3, CDCA7, CDH1, CDH13, CDH26, CDH4, CDK6, CDK8, CDON, CDRT15, CDYL, CELF2, CEP41, CGNL1, CGRRF1, CHD7, CHST8, CHSY1, CIC, CLEC16A, CNKSR3, COBL, COL19A1, COX10, CPA2, CPA5, CROCC, CTDSP1, CTSO, CTTNBP2NL, CUEDC1, CUX1, CXXC5, CYP24A1, CYRIA, DAPK1, DCAF10, DCLK1, DCPS, DCX, DDX20, DENND2B, DEPP1, DLGAP1, DLL1, DMRT2, DNAAF5, DNAH17, DNAH5, DNMT3A, DYRK2, EDN3, EEF1AKMT2, EFHC1, EFNA5, EHD1, EIPR1, ELMO1, ELN, ENOX1, ENTPD4, EPAS1, EPHA2, EPHB3, ERICH1, ERRFI1, EYA1, EYA2, FAM107A, FAM110B, FAM117A, FAM174B, FAM204A, FAM228B, FAM81A, FAM89A, FARSB, FBXL7, FBXO31, FBXW10B, FGF8, FGFR1, FGFR4, FGGY, FMNL1, FOXA2, FOXD4, FOXD4L1, FOXO6, FRG2B, FRMD8, FRMPD1, FSCN1, FZD2, GABRR2, GADD45A, GADD45G, GAREM1, GAS1, GATAD1, GATAD2A, GLIPR2, GLT8D2, GNAZ, GPC1, GPR107, GPR61, GRIP1, GRK3, GTF2IRD1, HACL1, HDAC5, HDHD5, HEYL, HM13, HMGA2, HPCAL1, HS1BP3, HS2ST1, HS3ST5, HSF2BP, HSPB1, HTATIP2, ID1, ID3, IER5, IGDCC4, IGF2, IGF2BP3, IL17RD, IL4R, INO80D, INSYN2A, IRAK3, IRF2BPL, IRS1, ITGA5, ITGB5, ITPK1, ITPKB, ITSN2, JARID2, JOSD2, JPH2, JUN, KANK4, KATNIP, KCNB1, KCND3, KCNMA1, KCNN3, KCNS3, KDM8, KIAA0513, KIAA1217, KIAA1614, KIAA1671, KIRREL3, KLF10, KLF4, KLHL29, KREMEN1, KRT80, LAMB3, LAPTM5, LARGE1, LDLRAD2, LDLRAD3, LFNG, LINS1, LMCD1, LMF1, LOXL1, LRATD2, LRP5, LRRC10B, LTBP2, MAD1L1, MAF, MAN1C1, MAP7D1, MARCKSL1, MB21D2, MCHR1, MED27, MEDAG, MEST, MET, METTL9, MEX3B, MFSD2A, MGLL, MICAL3, MIDEAS, MKI67, MMP23B, MN1, MORN1, MPPED2, MRPL23, MRTFB, MSI2, MSRB3, MTA1, MTA3, MTCL2, MTHFSD, MTMR3, MTURN, MTUS2, MXRA7, MYBPHL, MYCN, MYEOV, MYH14, MYO18A, MYO18B, MYOD1, MYOG, MYT1L, NANOS1, NANOS3, NAV1, NAV2, NBPF1, NCAM1, NCKAP5L, NCOA3, NCOR2, NECTIN1, NEK6, NF2, NFASC, NFIB, NFIX, NGFR, NHEJ1, NIPAL3, NKAIN1, NLGN1, NOG, NPEPL1, NSFL1C, NT5M, NTM, NTN1, NXT1, OAT, OLFM4, OLFML2A, OLFML2B, OLIG2, OTOG, PAX7, PBX1, PCDH7, PCGF5, PCSK6, PDE4DIP, PDGFA, PDLIM3, PDZRN3, PGF, PGM5, PIEZO2, PIPOX, PITPNM3, PKDCC, PKNOX2, PKP1, PLAC1, PLAT, PLCXD2, PLXNA2, PODXL, POFUT2, POLR1A, POLR2M, POMT2, POMZP3, PON2, POPDC3, POR, PPARA, PPFIA4, PPM1F, PPP1R15A, PRDM12, PREX1, PRKAG2, PRKCA, PRKCH, PROX1, PRUNE2, PSD3, PSEN2, PTGFRN, PTGIS, PTPRT, PTPRU, PTS, PURB, PUS7, PXDN, PXN, PYGO2, QKI, RAB22A, RAD51B, RALY, RAPGEF1, RARA, RASGRF2, RBFOX1, RBKS, RBM20, RBM38, RBM44, RBP1, RDH5, REPIN1, RGL4, RGS16, RGS3, RIN2, RINL, RIPOR3, RMI1, ROBO1, RORA, RPRD1B, RPTOR, RTL1, RUNX2, SACM1L, SARDH, SASH1, SCARB1, SCN4A, SCUBE1, SDC3, SDK2, SEL1L3, SELPLG, SETBP1, SFSWAP, SGPP2, SH2D6, SHISA6, SIX1, SLC15A4, SLC24A3, SLC25A26, SLC29A1, SLC2A1, SLC2A10, SLC2A9, SLC35G2, SLC38A9, SLC46A3, SMAD3, SMARCD3, SMC6, SNX6, SOCS3, SORCS1, SOX11, SOX30, SOX8, SOX9, SPATA13, SPATA6, SPATS2L, SPECC1, SPEN, SPIN1, SPSB4, SPTSSA, SRBD1, SSH1, SSTR5, STAC3, STARD13, STC2, STK32B, STRA6, STUM, SUFU, SUSD1, SYNDIG1, SYNE3, SYNJ2, SYT8, TBC1D16, TBC1D2B, TBC1D30, TBCD, TBX15, TCF7L1, TCF7L2, TECTA, TENM4, TFAP2B, TGIF1, THADA, THAP1, TLE1, TLN2, TMCO4, TMEM131L, TMEM177, TNFAIP3, TNRC18, TNS1, TNS3, TOX, TRAF3IP2, TRAK1, TRDMT1, TRIM62, TRMT44, TSHZ3, TSPAN9, TTC28, TTC7A, TTC7B, TTI2, TUT7, TVP23C, TYW5, U2AF1, ULK2, UQCC4, UST, UTP11, VAC14, VASH2, VGLL3, VGLL4, VIPR2, VPS37B, WARS2, WASF2, WBP1L, WDFY2, WEE1, WSCD1, XRN1, YEATS2, ZDHHC14, ZEB2, ZFP36L1, ZFP36L2, ZIM2, ZMIZ1, ZMIZ2, ZMYND8, ZNF217, ZNF264, ZNF335, ZNF536, ZNF618, ZNF628, ZNFX1

Column: NIHMS1541485-supplement-3.xlsx-SuppTable2-GeneSets-Unnamed_9
Caption: 50, Top RH4 CR TFs (n = 13). All gene sets are available in **Supplementary Table 2**
Genes (1794): AAAS, AAMP, AARS1, ABCD3, ABCF3, ABHD16A, ACAA1, ACADM, ACAT1, ACBD3, ACBD6, ACIN1, ACO1, ACO2, ACP1, ACSL3, ACTB, ACTG1, ACTN4, ACTR10, ACTR1B, ACTR2, ACTR3, ADH5, ADI1, ADIPOR1, ADIPOR2, ADNP, ADRM1, ADSL, AFF4, AFG3L2, AGPAT1, AHCYL1, AHSA1, AIP, AKAP1, AKAP8L, AKIRIN1, AKT1, AKT2, ALDH9A1, ALDOA, ALKBH5, AMD1, AMFR, ANAPC1, ANAPC11, ANAPC13, ANAPC5, ANKHD1, ANKRD10, ANKRD17, ANKRD40, ANP32A, ANXA5, ANXA7, AP1B1, AP2M1, AP2S1, AP3B1, AP3D1, AP5M1, APEH, APEX1, APH1A, APMAP, APP, APRT, ARCN1, ARF1, ARF4, ARF5, ARFGAP2, ARFGAP3, ARGLU1, ARHGAP35, ARHGDIA, ARHGEF12, ARIH1, ARIH2, ARL1, ARL2BP, ARL6IP4, ARL6IP5, ARL8B, ARLN, ARNT, ARPC1A, ARPC2, ARPC3, ARPP19, ARRDC3, ASAH1, ASNSD1, ASXL1, ATAD1, ATF2, ATF4, ATG3, ATL2, ATOX1, ATP1A1, ATP2A2, ATP2C1, ATP5F1A, ATP5F1B, ATP5F1C, ATP5F1E, ATP5IF1, ATP5MC1, ATP5MC2, ATP5MC3, ATP5ME, ATP5MF, ATP5MG, ATP5MJ, ATP5MK, ATP5PB, ATP5PD, ATP5PF, ATP5PO, ATP6AP1, ATP6AP2, ATP6V0B, ATP6V0C, ATP6V0D1, ATP6V0E1, ATP6V1B2, ATP6V1D, ATP6V1E1, ATP6V1F, ATP6V1G1, ATPAF1, ATRAID, ATRN, ATXN10, ATXN7L3B, AUP1, AURKAIP1, AZIN1, B2M, BABAM1, BABAM2, BACC1, BAD, BAP1, BAZ1B, BCAP31, BCAS2, BCCIP, BCL2L1, BCLAF1, BECN1, BFAR, BIRC2, BLCAP, BLOC1S1, BLTP2, BNIP2, BOD1, BPNT2, BRD2, BRD8, BRI3, BRK1, BRWD1, BSDC1, BSG, BTF3, BUB3, BUD23, BUD31, C11orf58, C12orf57, C18orf32, C19orf53, C1QBP, C5orf15, C6orf62, C6orf89, C9orf78, CAB39, CALCOCO1, CALM1, CALM2, CALM3, CALR, CAMTA1, CAND1, CAPRIN1, CAPZA1, CAPZA2, CAPZB, CARS2, CASC3, CAST, CBX3, CCAR1, CCAR2, CCDC12, CCDC47, CCDC50, CCNG1, CCNH, CCNI, CCNL1, CCNL2, CCNY, CCT2, CCT3, CCT4, CCT5, CCT6A, CCT7, CCT8, CCZ1, CCZ1B, CD151, CD164, CD59, CD63, CD74, CD81, CD99, CDC123, CDC16, CDC34, CDC37, CDC42, CDC42BPB, CDC50A, CDIPT, CDK13, CDK2AP1, CDK4, CDK5RAP3, CDV3, CEBPZ, CELF1, CERS2, CFDP1, CFL1, CGGBP1, CHCHD2, CHD2, CHD4, CHD8, CHMP1B, CHMP2A, CHMP2B, CHMP4B, CHP1, CHPT1, CHTOP, CHURC1, CIAO1, CIAO2B, CIRBP, CITED2, CLASP1, CLCN3, CLDND1, CLIC4, CLK1, CLK3, CLNS1A, CLPTM1, CLPX, CLTA, CLTB, CLTC, CMAS, CMC2, CMPK1, CNBP, CNIH1, CNOT11, CNOT2, CNOT7, CNPY2, COA1, COA3, COA4, COG1, COG4, COG5, COMMD1, COMMD10, COMMD3, COMT, COPA, COPB1, COPB2, COPE, COPG1, COPRS, COPS2, COPS3, COPS4, COPS5, COPS6, COPS7A, COPS9, COPZ1, COX11, COX14, COX4I1, COX5A, COX5B, COX6B1, COX6C, COX7A2, COX7A2L, COX7B, COX7C, COX8A, COXFA4, CPNE3, CPSF2, CPSF7, CRBN, CREG1, CRK, CRKL, CS, CSE1L, CSNK1A1, CSNK2A3, CSRP1, CST3, CTBP1, CTCF, CTDNEP1, CTDSP2, CTNNA1, CTNNB1, CTNND1, CTSA, CTSB, CTSD, CTSL, CTSZ, CTTN, CUL1, CUL4A, CUL5, CWC15, CYB5R3, CYC1, DAD1, DAG1, DAP3, DARS1, DAZAP2, DBI, DBNL, DCAF11, DCAF5, DCAF6, DCAF8, DCTN1, DCTN2, DCTN3, DCTN4, DCTN6, DCXR, DDB1, DDIT3, DDOST, DDX1, DDX17, DDX21, DDX23, DDX24, DDX42, DDX47, DDX5, DDX6, DECR1, DEGS1, DEK, DERL1, DHPS, DHX15, DHX30, DHX36, DHX9, DLD, DLG1, DLST, DMTF1, DNAJA1, DNAJA2, DNAJB1, DNAJB12, DNAJB2, DNAJB9, DNAJC3, DNAJC7, DNAJC8, DNM1L, DPM1, DR1, DRAP1, DRG1, DSTN, DUSP1, DYM, DYNC1H1, DYNC1LI2, DYNLL1, DYNLL2, DYNLRB1, DYRK1A, E2F4, EAPP, EBNA1BP2, ECD, ECH1, ECHDC1, ECHS1, ECI2, ECPAS, EDF1, EEF1A1, EEF1D, EEF1G, EEF2, EFCAB14, EGLN2, EI24, EID1, EIF1, EIF1B, EIF2A, EIF2AK1, EIF2B1, EIF2S1, EIF2S3, EIF3A, EIF3B, EIF3C, EIF3D, EIF3E, EIF3G, EIF3H, EIF3I, EIF3J, EIF3K, EIF3L, EIF3M, EIF4A1, EIF4A2, EIF4A3, EIF4B, EIF4E2, EIF4EBP2, EIF4G1, EIF4G2, EIF4H, EIF5, EIF5A, EIF6, ELF2, ELOA, ELOB, ELP2, EMC10, EMC2, EMC3, EMC7, EMG1, ENO1, EP300, EPRS1, ERCC1, ERGIC1, ERGIC2, ERGIC3, ERH, ERI3, ERLEC1, ESD, ESYT1, ESYT2, ETF1, ETFA, ETFB, EXOC3, EXOC4, EXOC7, EXOSC10, EXOSC7, EXT2, FAF1, FAM120A, FAM120B, FAM162A, FAM168B, FAM20B, FAM32A, FARSA, FAU, FBH1, FBL, FBXL5, FBXO11, FBXO21, FBXO3, FBXO7, FBXW11, FBXW4, FBXW5, FBXW7, FDFT1, FDPS, FH, FIBP, FIP1L1, FIS1, FKBP1A, FKBP2, FKBP3, FKBP4, FKBP8, FLII, FNBP4, FNTA, FOXJ3, FOXN3, FRG1, FTH1, FTL, FTO, FUBP1, FYTTD1, G3BP1, G3BP2, GABARAP, GABARAPL2, GADD45GIP1, GALNT1, GANAB, GAPDH, GART, GATD3, GBA2, GBF1, GCN1, GDE1, GDI1, GDI2, GET3, GFM1, GGNBP2, GHITM, GIGYF2, GINM1, GIT2, GLG1, GLO1, GLRX3, GLRX5, GLUD1, GLUL, GLYR1, GMPR2, GMPS, GNAI2, GNAS, GNB1, GNB2, GNL3, GNPAT, GNPTG, GNS, GOLGA2, GOLGA3, GOLGA4, GOLGA5, GOLGA7, GOLGB1, GOLM2, GOLPH3, GORASP2, GOSR2, GOT2, GPBP1, GPBP1L1, GPI, GPS1, GPX1, GPX4, GRB2, GRHPR, GRINA, GRPEL1, GRSF1, GSPT1, GSR, GSTO1, GTF2I, GTF3A, GTF3C1, GTF3C5, GUK1, H1-0, H1-2, H2AZ1, H2AZ2, H3-3B, HADHA, HADHB, HAGH, HAPSTR1, HARS1, HAT1, HAX1, HBP1, HBS1L, HDAC3, HDGF, HDLBP, HECTD1, HERPUD1, HEXA, HEXB, HIBADH, HIGD1A, HIGD2A, HINT1, HINT3, HIPK1, HMGB1, HMGN2, HMGN3, HNRNPA0, HNRNPA1, HNRNPA2B1, HNRNPA3, HNRNPAB, HNRNPC, HNRNPDL, HNRNPF, HNRNPH1, HNRNPH2, HNRNPK, HNRNPL, HNRNPM, HNRNPR, HNRNPU, HNRNPUL1, HP1BP3, HSBP1, HSD17B10, HSD17B12, HSF1, HSP90AA1, HSP90B1, HSPA4, HSPA5, HSPA8, HSPA9, HSPD1, HTATSF1, HUWE1, IAH1, IARS1, IARS2, IBTK, IDH3B, IDH3G, IDI1, IER3IP1, IFITM1, IFITM3, IFNGR1, IFRD1, IGF2R, IGFBP7, ILF2, ILK, ILRUN, IMMT, IMP3, IMP4, IMPDH2, INO80E, INTS10, INTS11, INTS3, IPO5, IPO7, IQGAP1, IRF2BP2, ISCU, ITCH, ITFG1, ITGAV, ITGB1, ITM2B, ITPRID2, IVNS1ABP, JAK1, JMJD1C, JTB, JUND, KANSL3, KARS1, KAT8, KDELR1, KDELR2, KDM1A, KHDC4, KHDRBS1, KIAA0319L, KIAA1191, KIDINS220, KIF1B, KIF1C, KIF5B, KLC1, KLHDC10, KLHDC2, KLHDC3, KMT2E, KMT5B, KPNA6, KPNB1, KRTCAP2, KTN1, KXD1, LAMP1, LAMP2, LAMTOR1, LAMTOR2, LAMTOR4, LAMTOR5, LAPTM4A, LARP1, LARP1B, LARS1, LATS1, LDB1, LDHA, LENG8, LGALS1, LMAN1, LMAN2, LMBRD1, LMNA, LONP2, LRP1, LRPPRC, LRRC41, LSM14A, LSM3, LTA4H, LTAP1, LUC7L2, LUC7L3, M6PR, MACF1, MACROH2A1, MAF1, MAGED1, MAGED2, MAN2C1, MAP2K2, MAP4, MAP4K3, MAPK1, MAPK14, MAPKAP1, MAPRE1, MARCHF6, MARCHF7, MARK3, MAT2A, MAT2B, MATR3, MAX, MAZ, MBTPS1, MCFD2, MCL1, MCM3AP, MCRIP1, MCRS1, MDH1, MDH2, MEA1, MED13, MED13L, MED28, MED6, METAP2, METTL17, METTL26, METTL3, MFF, MFN1, MFN2, MGST3, MIA3, MICU1, MICU2, MIEN1, MIF, MIMS2, MKLN1, MKNK2, MKRN1, MKRN2, MLEC, MLF2, MLX, MMADHC, MNAT1, MOB1A, MOCS2, MORC3, MORF4L1, MORF4L2, MPC1, MPC2, MRFAP1, MRFAP1L1, MRPL14, MRPL18, MRPL20, MRPL21, MRPL27, MRPL32, MRPL33, MRPL36, MRPL37, MRPL39, MRPL43, MRPL47, MRPL50, MRPL51, MRPL54, MRPS15, MRPS16, MRPS18A, MRPS21, MRPS22, MRPS24, MRPS27, MRPS28, MRPS34, MRPS35, MRPS7, MSL1, MTCH1, MTCH2, MTDH, MTFR1L, MTIF3, MTPN, MTREX, MXI1, MYH9, MYL12A, MYL12B, MYL6, N4BP2L2, NAA10, NAA20, NAA50, NACA, NADK2, NAE1, NAP1L1, NAP1L4, NAPA, NARS1, NAXD, NAXE, NBAS, NBPF14, NBR1, NCKAP1, NCOA1, NCOA4, NCOR1, NCSTN, NDFIP1, NDRG2, NDUFA1, NDUFA11, NDUFA12, NDUFA13, NDUFA2, NDUFA3, NDUFA5, NDUFA6, NDUFA7, NDUFA8, NDUFA9, NDUFAB1, NDUFAF3, NDUFB1, NDUFB10, NDUFB11, NDUFB2, NDUFB3, NDUFB4, NDUFB5, NDUFB6, NDUFB7, NDUFB8, NDUFB9, NDUFC1, NDUFS1, NDUFS2, NDUFS3, NDUFS4, NDUFS5, NDUFS6, NDUFS8, NDUFV1, NDUFV3, NEDD8, NEK7, NEK9, NEMF, NENF, NFATC3, NFE2L1, NFE2L2, NFKBIA, NFX1, NGDN, NGRN, NHP2, NIPBL, NISCH, NKTR, NMD3, NME2, NNT, NOL7, NOMO1, NOMO2, NOMO3, NONO, NOP10, NOP53, NOP56, NOP58, NOSIP, NPEPPS, NPLOC4, NPM1, NPTN, NR1H2, NRBP1, NRDC, NSA2, NUB1, NUCB1, NUCKS1, NUCLEOLIN, NUDC, NUDCD3, NUDT21, NUFIP2, NUMA1, NUP133, NUP153, NUP88, NUTF2, NXF1, OAZ1, OAZ2, OCIAD1, OGA, OGDH, OPA1, OSBP, OSBPL9, OST4, OXA1L, P4HB, PABPC1, PABPC4, PACSIN2, PAFAH1B1, PAFAH1B2, PAIP2, PAPOLA, PARK7, PARL, PARP1, PBXIP1, PCBD1, PCBP1, PCCB, PCID2, PCM1, PCMTD1, PCMTD2, PCNA, PCNP, PCYOX1, PDCD10, PDCD5, PDCD6, PDCD6IP, PDHA1, PDHB, PDHX, PDIA6, PDS5A, PDXDC1, PEA15, PEBP1, PFDN1, PFDN2, PFDN5, PFN1, PFN2, PGK1, PGM1, PHB1, PHB2, PHC2, PHF1, PHF3, PHKB, PHPT1, PI4KA, PI4KB, PIAS1, PICALM, PIGT, PIH1D1, PIK3C3, PIN1, PINK1, PITHD1, PITRM1, PJA2, PKN2, PLD3, PLPBP, PMPCB, PNISR, PNKD, PNRC1, PNRC2, POLD2, POLDIP2, POLDIP3, POLR1D, POLR2A, POLR2B, POLR2C, POLR2G, POLR2H, POLR2J, POLR2J2, POLR2J3, POLR2K, POLR2L, POMGNT1, POMP, PPA1, PPA2, PPDPF, PPHLN1, PPIB, PPIL4, PPM1A, PPM1B, PPM1G, PPP1CA, PPP1CB, PPP1CC, PPP1R15B, PPP1R7, PPP2CA, PPP2CB, PPP2R1A, PPP2R2D, PPP2R5C, PPP3CB, PPP3R1, PPP4C, PPP4R1, PPP4R2, PPP4R3A, PPP4R3B, PPP6C, PPP6R2, PPP6R3, PQBP1, PRCP, PRDX1, PRDX2, PRDX3, PRDX5, PRDX6, PREB, PREPL, PRKAG1, PRKAR1A, PRKCSH, PRKRA, PRMT1, PRMT5, PRP4K, PRPF18, PRPF19, PRPF3, PRPF6, PRPF8, PRRC2B, PRRC2C, PSAP, PSENEN, PSMA1, PSMA2, PSMA3, PSMA4, PSMA6, PSMA7, PSMB1, PSMB3, PSMB4, PSMB5, PSMB6, PSMB7, PSMC2, PSMC3, PSMC4, PSMC5, PSMD1, PSMD12, PSMD13, PSMD14, PSMD2, PSMD3, PSMD4, PSMD6, PSMD7, PSMD8, PSME1, PSME3, PSMF1, PSMG2, PSPC1, PTDSS1, PTEN, PTGES3, PTOV1, PTP4A2, PTPA, PTPN11, PTTG1IP, PUM1, PUM2, PYCR2, PYURF, QRICH1, RAB10, RAB11A, RAB14, RAB18, RAB1A, RAB1B, RAB21, RAB2A, RAB3GAP1, RAB5A, RAB5B, RAB5C, RAB5IF, RAB6A, RAB7A, RABAC1, RABGAP1, RABGGTB, RAC1, RACK1, RAD21, RAD23A, RAD23B, RAF1, RAN, RANBP2, RANBP9, RARS1, RB1CC1, RBBP6, RBBP7, RBL2, RBM12, RBM22, RBM25, RBM26, RBM39, RBM4, RBM5, RBM6, RBMX, RBPJ, RBX1, REEP5, RER1, RETREG3, REXO2, RHOA, RHOB, RHOC, RHOT1, RIC8A, RIOK3, RMND5A, RNASEK, RNF10, RNF103, RNF11, RNF114, RNF115, RNF13, RNF130, RNF146, RNF167, RNF181, RNF187, RNF19A, RNF216, RNF7, RNH1, RPL10A, RPL11, RPL13, RPL13A, RPL14, RPL15, RPL18, RPL19, RPL22, RPL23, RPL23A, RPL24, RPL26, RPL27, RPL27A, RPL28, RPL29, RPL3, RPL30, RPL31, RPL32, RPL34, RPL35, RPL35A, RPL36, RPL36AL, RPL37, RPL37A, RPL38, RPL4, RPL41, RPL5, RPL6, RPL7A, RPL8, RPLP0, RPLP1, RPLP2, RPN1, RPN2, RPRD1A, RPS11, RPS12, RPS13, RPS14, RPS15, RPS15A, RPS16, RPS17, RPS19, RPS19BP1, RPS2, RPS20, RPS21, RPS23, RPS24, RPS25, RPS27, RPS27A, RPS27L, RPS29, RPS3, RPS3A, RPS4X, RPS5, RPS6, RPS7, RPS8, RPS9, RPSA2, RRAGA, RRP36, RSL1D1, RSL24D1, RSRC2, RTCB, RTF2, RTN4, RTRAF, RUFY3, RUVBL2, RWDD1, RYK, S100A6, SAP18, SAR1A, SARAF, SARNP, SAT2, SBDS, SCAF11, SCAF8, SCAMP3, SCARB2, SCFD1, SCMH1, SCOC, SCP2, SCYL1, SCYL2, SDF4, SDHA, SDHAF2, SDHB, SDHD, SEC11A, SEC13, SEC22B, SEC24B, SEC24C, SEC31A, SEC61A1, SEC61B, SEC61G, SEC62, SECISBP2L, SEL1L, SELENOF, SELENOK, SELENOS, SELENOT, SELENOW, SENP6, SEPTIN11, SERF2, SERINC1, SERINC3, SERPINB6, SESN1, SET, SETD2, SETD3, SETD5, SETX, SF1, SF3A1, SF3B1, SF3B2, SF3B5, SF3B6, SFPQ, SGTA, SH3GLB1, SH3GLB2, SHOC2, SIRT2, SKIC3, SKIC8, SKP1, SLC25A3, SLC25A39, SLC25A46, SLC25A5, SLC25A6, SLC30A9, SLC35B1, SLC35F5, SLC38A2, SLC3A2, SLF2, SLIRP, SLTM, SMAD4, SMAD5, SMARCA5, SMARCB1, SMARCC2, SMARCE1, SMC3, SMCHD1, SMG1, SMG5, SMIM19, SMIM26, SMIM7, SND1, SNRNP200, SNRNP27, SNRNP70, SNRPB, SNRPD2, SNRPD3, SNRPN, SNU13, SNW1, SNX12, SNX17, SNX19, SNX2, SNX3, SNX5, SOD1, SOD2, SON, SOS2, SP3, SPAG7, SPAG9, SPARC, SPCS1, SPCS3, SPECC1L, SPG11, SPG21, SPG7, SPOP, SPSB3, SPTBN1, SQSTM1, SREBF2, SREK1, SRP14, SRP54, SRP68, SRP9, SRPRA, SRRM1, SRRM2, SRRT, SRSF1, SRSF11, SRSF2, SRSF3, SRSF4, SRSF5, SRSF6, SRSF7, SRSF9, SSB, SSBP1, SSR2, SSR3, SSR4, SSRP1, SSU72, ST13, ST6GALNAC6, STAG1, STAG2, STARD7, STAT1, STAT2, STAT3, STAT5B, STAU1, STAU2, STIP1, STK25, STOM, STOML2, STRAP, STRN3, STT3A, STT3B, STUB1, STX8, STXBP3, SUB1, SUCLG1, SUGP2, SUGT1, SUMF2, SUMO1, SUMO2, SUMO3, SUN1, SUN2, SUPT4H1, SUPT6H, SURF4, SYNCRIP, SZRD1, TAB2, TAF7, TAF9, TALDO1, TANK, TARDBP, TARS1, TAX1BP1, TBC1D9B, TBCA, TBL1XR1, TCAF1, TCEAL4, TCF12, TCF25, TCP1, TDRD3, TENT2, TERF2IP, TEX2, TEX261, TFG, TFRC, TGOLN2, THAP4, THAP5, THOC7, THRAP3, THUMPD1, TIA1, TIAL1, TIMM17A, TIMM23, TIMMDC1, TIMP2, TINF2, TIPRL, TLE5, TLN1, TM2D3, TM9SF2, TM9SF3, TM9SF4, TMBIM1, TMBIM6, TMED10, TMED2, TMED4, TMED7, TMED9, TMEM106B, TMEM131, TMEM147, TMEM14B, TMEM14C, TMEM167A, TMEM167B, TMEM205, TMEM219, TMEM230, TMEM248, TMEM258, TMEM259, TMEM43, TMEM50A, TMEM50B, TMEM59, TMEM9B, TMSB10, TMSB4X, TMX2, TNIP1, TNPO1, TNPO3, TOB1, TOMM20, TOMM22, TOMM5, TOMM6, TOMM7, TOMM70, TOP2B, TOR1AIP1, TOR1AIP2, TOX4, TPD52L2, TPI1, TPM4, TPP2, TPR, TPRG1L, TPT1, TRA2B, TRAM1, TRAP1, TRAPPC1, TRAPPC3, TRIM28, TRIP12, TRIR, TRMT112, TRPC4AP, TSC22D1, TSC22D3, TSG101, TSNAX, TSPYL1, TSR2, TTC1, TTC17, TTC3, TUBA1A, TUBA1B, TUBA1C, TUBB4B, TUFM, TUG1, TXLNA, TXN, TXN2, TXNDC15, TXNIP, TXNL1, U2AF2, U2SURP, UBA1, UBA2, UBA3, UBA52, UBAP1, UBAP2L, UBB, UBC, UBE2A, UBE2B, UBE2D2, UBE2D3, UBE2E1, UBE2E3, UBE2G2, UBE2H, UBE2V1, UBE2Z, UBE3A, UBE3C, UBE4A, UBE4B, UBL3, UBL5, UBQLN1, UBR2, UBR3, UBR4, UBR5, UBTF, UBXN4, UBXN6, UCHL3, UCHL5, UCKL1, UFC1, UFM1, UGP2, UNC50, UQCR10, UQCR11, UQCRB, UQCRC1, UQCRC2, UQCRFS1, UQCRH, UQCRHL, UQCRQ, URGCP, URI1, UROD, USF1, USF2, USO1, USP10, USP15, USP16, USP22, USP24, USP33, USP34, USP47, USP48, USP5, USP7, USP9X, UXT, VAMP2, VAMP3, VAPA, VBP1, VCP, VDAC1, VDAC3, VEZT, VIM, VIRMA, VMP1, VPS28, VPS29, VPS35, VPS39, VPS4A, VPS51, VTI1B, WAC, WAPL, WARS1, WASHC3, WASHC4, WASL, WBP11, WBP2, WDFY1, WDR1, WDR26, WDR33, WDR45B, WDR6, WDR70, WDR82, WDR83OS, WNK1, WRNIP1, WSB1, WSB2, WTAP, XBP1, XPNPEP1, XPO1, XPO7, XRCC5, XRCC6, XRN2, YBX1, YIPF3, YIPF4, YME1L1, YPEL5, YTHDF1, YTHDF2, YTHDF3, YWHAB, YWHAE, YWHAG, YWHAH, YWHAQ, YWHAZ, YY1, YY1AP1, ZBED5, ZC3H11A, ZC3H14, ZC3H15, ZC3H7A, ZCRB1, ZDHHC5, ZFAND1, ZFAND3, ZFAND6, ZFR, ZMAT2, ZMYM2, ZMYM4, ZMYND11, ZNF146, ZNF207, ZNF24, ZNF302, ZNF32, ZNF451, ZNF644, ZNF664, ZNF770, ZNHIT1, ZRANB2, ZSWIM8, ZXDC, ZZZ3
